Paper: PMC10592471 (part 6 of 6)
Source: Rummagene, which extracts columns of genes from supplementary tables. Genes are given as human symbols even where the study used another organism, and not in the table's order.

Column: NIHMS1912771-supplement-5.xlsx-THEP_enriched_ROSE_enh-gene_name
Caption: identified 2,296 and 2,950 differential enhancers in T- and D-HEp3 cells, respectively (Figure 2C; **Table S4**)
Genes (1139): AAK1, ABCC10, ABCC9, ABHD2, ABHD5, ABI3BP, ABTB3, ACBD3, ACOT8, ACP7, ACSS2, ACTN1, ACTR2, ADA, ADAM12, ADAM17, ADAM19, ADAM23, ADAMTS13, ADCYAP1R1, ADGRA2, ADGRG6, ADNP, ADTRP, AGA, AGPAT4, AHCYL2, AIDA, AIM2, AKAP12, AKR1C1, AKR1C3, AKT3, ALAS1, ALDH1A3, ALG12, ALPK1, AMN1, AMPD2, ANG, ANGPT1, ANK3, ANKRD12, ANKRD28, ANKRD36C, ANKRD50, ANKS6, ANO10, ANXA10, ANXA5, ANXA7, AOC2, AOX1, AP2A1, AP2A2, APEH, APIP, APLP2, APPL2, ARAP1, AREG, ARFGAP3, ARFGEF2, ARHGAP24, ARHGAP30, ARHGAP31, ARHGAP45, ARHGEF10, ARHGEF2, ARHGEF25, ARID3B, ARID5A, ARL2, ARL4C, ARL4D, ARNT, ARPC2, ARPC5, ARSA, ARTN, ASAP2, ASB1, ASB6, ASIC1, ASPNAT, ATG7, ATP1A3, ATP2B1, ATP6V0D2, ATP6V1B2, ATP9A, ATXN7, AZI2, B3GNT2, B4GALT4, B4GALT5, BACC1, BAZ1A, BBLN, BCAP29, BCAS3, BCAS4, BCL11B, BCL6, BCL7A, BET1, BICRAL, BMPR2, BRSK1, BSN, BTBD8, BYSL, C10orf88, C1QTNF1, C1orf21, C9orf72, C9orf78, CA12, CAB39L, CACNA1A, CACUL1, CAP1, CAPN2, CARD8, CARS1, CAT, CBFA2T2, CBLB, CBR3, CBR4, CCDC28A, CCDC69, CCDC71L, CCDC88A, CCDC88C, CCDC9, CCDC92, CCL20, CCNB1IP1, CCNYL1, CCPG1, CCSER2, CD109, CD151, CD274, CD2AP, CD59, CD68, CDC42BPA, CDC5L, CDCP1, CDK19, CDKL5, CDPF1, CDR2L, CEBPB, CELSR1, CENPQ, CEP170, CEP68, CERCAM, CFAP251, CGGBP1, CHD3, CHGB, CHID1, CHMP7, CHST2, CITED2, CKAP2L, CLDN14, CLIP1, CLMN, CLMP, CLN8, CMKLR2, CMTR2, CNOT2, CNPY3, CNST, COG5, COL5A2, COL9A3, COPG1, COQ10B, CORO1A, CPNE1, CPPED1, CPT1C, CRACD, CREB1, CREB5, CREBRF, CRTAP, CRYL1, CSF3, CSNK1E, CSPG4, CSRP2, CTH, CTHRC1, CTIF, CUL7, CXCL2, CXCL3, CXCL8, CYB5R3, CYP1B1, DAB2, DALRD3, DBNDD2, DBP, DCAF6, DDX60, DDX60L, DEAF1, DECR2, DENND10, DENND2C, DENND5A, DEPDC7, DESI1, DGKI, DHX32, DHX8, DLC1, DLG4, DLX1, DMAC2L, DNAH10, DNAH11, DNAJB2, DNAJB4, DNAJB9, DNAJC15, DNAJC24, DNASE2, DNER, DNHD1, DNM1, DNMT3A, DNPH1, DOCK1, DOCK4, DOCK6, DOK1, DOLPP1, DRC9, DSCAM, DSE, DUS4L-BCAP29, DUSP22, DUSP4, DUSP6, DVL1, DVL2, DYNC1H1, DYNLRB1, DYNLT1, E2F7, EAF1, EAF2, ECH1, ECM1, EDA, EDEM2, EEIG1, EFNA3, EFNB1, EIF3F, EIF3L, ELAVL2, ELK4, ELMO2, ELMOD2, ELOVL5, EML2, EML6, ENDOG, ENTPD7, EP300, EPAS1, EPB41L1, EPG5, EPN2, EPOR, EPS15, ERCC1, ERCC5, ERCC6, ERFE, ERO1B, ESM1, ESRRA, ETFDH, ETHE1, ETV4, EVI5L, EXOC6B, EXOC8, EXT1, EXTL3, F2RL1, FAHD2A, FAM117B, FAM161A, FAM171A2, FAM24B, FAM78A, FBN1, FBXO28, FBXO3, FBXO32, FBXO44, FBXO48, FERMT3, FEZ2, FGD6, FGFR1, FHAD1, FHOD3, FIG4, FKBP9, FMN1, FMNL2, FNBP1, FOS, FOSL2, FOXF1, FOXN3, FOXP1, FOXQ1, FRS3, FSCN1, FUT8, FYN, GAB2, GALNS, GALNT4, GALNT6, GATAD2B, GCAT, GCC2, GCLC, GDF15, GDNF, GDPD1, GEMIN8, GFOD1, GGPS1, GJA1, GJB2, GLE1, GLI1, GLI3, GLS, GM2A, GMIP, GMPPA, GNG11, GNG4, GOLGA2, GPNMB, GPR107, GPR108, GPR137B, GPR153, GPR155, GPR161, GPRIN1, GPSM3, GRAMD1B, GRAMD4, GREB1, GRIN2D, GRK5, GSK3B, GSN, GSS, GTF2E1, GTPBP1, GTPBP2, GUCY1A2, HACE1, HACL1, HAS2, HBP1, HCLS1, HDAC10, HDAC5, HEATR5B, HECA, HIC1, HINT3, HIP1, HIPK3, HIVEP1, HIVEP2, HIVEP3, HK2, HLTF, HLX, HMBOX1, HMG20B, HMOX1, HORMAD1, HRH1, HSD17B12, HSD17B14, HSD17B6, HSD17B8, HSP90AB1, HSPBAP1, HTRA2, HYAL2, IAH1, ICAM5, IER2, IFFO1, IFI16, IFI35, IFI44, IFI44L, IFITM3, IFNGR1, IGF2BP2, IGSF8, IGSF9B, IKZF5, IL1A, IL1B, IL1RAP, ILK, INHBA, INHBE, INO80D, INPP5F, INSIG1, IPO7, IRF2BP2, IRF7, IRF9, IRGQ, IRX3, ISG20, ISY1-RAB43, ITGA1, ITGA2, ITGA6, ITGB1, ITPK1, ITPKA, ITSN2, IVNS1ABP, IWS1, JARID2, JMJD1C, JOSD1, JUNB, KBTBD8, KCNAB2, KCNMB4, KCNN4, KCTD12, KCTD18, KCTD9, KDELR3, KDM6B, KDM7A, KDSR, KHNYN, KIAA0408, KIAA1217, KIAA1549L, KIAA1586, KIF13B, KIF3C, KIFC2, KLC4, KLF12, KLF5, KLF6, KLF7, KLHDC3, KLHL21, KLHL28, KPNA5, KRABD2, KRT34, KYAT1, LAMA4, LAMC2, LANCL1, LARP6, LDAF1, LENG9, LEPROTL1, LGALS8, LGR4, LHX1, LIMS1, LIN7B, LPAR3, LPIN1, LPP, LRP1, LRP11, LRRC1, LRRC20, LRRC28, LRRC58, LRRC8A, LRRC8E, LRRFIP1, LSM14B, LTBP1, LY96, LYPD6B, LYST, LZTS2, LZTS3, MAD2L1BP, MAFF, MAML2, MAML3, MAN1A1, MAN2B1, MAP3K2, MAP3K20, MAP3K7, MAP4K2, MAP4K4, MAPK11, MAPKBP1, MARCHF2, MARCHF3, MARF1, MARK4, MAST1, MAST3, MB21D2, MBOAT2, MCL1, MCTP1, MEA1, MED20, MEF2D, METTL4, METTL9, MEX3A, MEX3C, MFF, MFGE8, MIA2, MIB1, MICAL1, MICALL1, MMAA, MMP1, MMP17, MMP8, MMUT, MOB1A, MOB1B, MOB3B, MR1, MRGBP, MROH1, MRPL14, MRPL2, MRPS10, MRPS18A, MRTFA, MSN, MSRB2, MTCL2, MTCL3, MTHFR, MTMR11, MTMR9, MTURN, MXD1, MYCT1, MYH15, MYO10, MYO1B, MYO1E, MYO7B, N4BP2, NAB1, NAB2, NABP1, NAGA, NAGK, NAMPT, NAPRT, NARS1, NBAS, NBEAL1, NBL1, NBR1, NCBP2, NCK2, NCKAP1, NDRG1, NET1, NFAT5, NFATC2, NFIB, NHSL1, NICN1, NIT1, NIT2, NKIRAS1, NLGN2, NLRP1, NME4, NOTCH2NLA, NOTCH2NLB, NOTCH2NLC, NPAS2, NR1D1, NR1D2, NRBP1, NRBP2, NRIP3, NRP2, NT5M, NTAN1, NTMT1, NUDT7, NUFIP2, NUP214, OCIAD2, ODC1, ODF2, OPLAH, OPN3, ORAI1, OSBPL6, OSBPL8, OSCAR, OSGEPL1, OTUD1, P2RX4, PACC1, PAG1, PANK3, PANK4, PAPOLG, PAQR8, PBXIP1, PCBP4, PCK2, PDCD1LG2, PDCD6IP, PDHX, PDK3, PEAK1, PEDS1, PEDS1-UBE2V1, PELI1, PELO, PER1, PER3, PEX13, PEX6, PEX7, PFDN2, PGAP2, PGGHG, PHACTR1, PHF1, PHF11, PHF21B, PHLDA1, PHLDB3, PIDD1, PIGZ, PIK3CD, PIM1, PIM3, PIMREG, PIP4K2C, PITPNC1, PJA1, PKIG, PKN3, PLA2G4A, PLA2G4C, PLA2G6, PLAAT1, PLAU, PLAUR, PLEKHG2, PLEKHG5, PLEKHM3, PLEKHO1, PLIN3, PLPP5, PLSCR3, PLSCR4, PMM1, PNP, PNPLA8, PNRC1, POC1B, POLH, POLR1C, POU2F2, PPARA, PPFIA3, PPM1L, PPM1M, PPM1N, PPP1R13L, PPP1R15A, PPP1R3B, PPP2R5B, PPP2R5D, PPP3CB, PRDM10, PRDX5, PREX1, PRICKLE2, PRKAB2, PRKD3, PRNP, PROCR, PRRC2B, PSD3, PSTPIP2, PTGES, PTGFR, PTGS2, PTHLH, PTK2, PTK7, PTPDC1, PTPN22, PTPRB, PTPRG, PTPRH, PTPRN2, PTPRS, PTPRZ1, PTX3, PUS10, PXN, QKI, QSER1, QTMAN, R3HDM2, RAB11FIP1, RAB11FIP2, RAB11FIP5, RAB12, RAB13, RAB23, RAB27A, RAB27B, RAB29, RAB31, RAB33B, RAB38, RAB3D, RAB3GAP1, RAB3IP, RAB43, RABAC1, RABGAP1L, RABL2B, RAC2, RAI14, RALGAPB, RALY, RAP1GAP2, RAP2B, RAPGEF1, RAPGEF3, RASA3, RASA4, RASAL2, RASSF1, RASSF3, RASSF8, RBFOX2, RBM47, RBSN, RCAN3, RCN1, RELB, RERE, RETREG1, RETREG2, RETREG3, RFTN1, RFX8, RGS10, RGS2, RGS4, RHOQ, RICTOR, RIT1, RND3, RNF103, RNF141, RNF149, RNF152, RNF168, RNF182, RNF2, RNF44, RNH1, RO60, RPL27A, RPLP2, RPRD1A, RPS6KC1, RRAGC, RRAS, RRP36, RSBN1, RSU1, RTN2, RTN4, RUNX2, RUNX3, RYBP, S100A16, S100A2, S100A4, S1PR2, SACS, SAMD3, SAMD4B, SANBR, SAP130, SARAF, SARS1, SASH1, SAT1, SBF2, SCD5, SCG2, SCG5, SCML2, SDC3, SDCCAG8, SELENOM, SELENOW, SEMA3A, SEMA4F, SEMA7A, SENP7, SERINC1, SERINC3, SERPINE1, SERPINE2, SESN2, SESTD1, SETBP1, SETX, SGK1, SGO2, SGSM2, SGSM3, SH3BP5, SH3BP5L, SH3PXD2A, SH3PXD2B, SH3RF3, SHANK1, SHC3, SHFL, SIGIRR, SIGLEC15, SIPA1L1, SKIL, SLC14A1, SLC17A5, SLC1A3, SLC25A26, SLC25A29, SLC26A2, SLC27A4, SLC2A3, SLC33A1, SLC35B2, SLC39A10, SLC39A11, SLC41A1, SLC41A3, SLC44A2, SLC45A1, SLC49A4, SLC4A11, SLC4A7, SLC4A8, SLC60A2, SLC66A3, SLC6A6, SLF2, SLIT2, SLK, SMIM14, SMIM3, SMTN, SNAI2, SNAP23, SNAPC2, SNN, SNX21, SNX29, SOCS2, SOCS7, SOD2, SOX4, SOX5, SP4, SPAG9, SPCS3, SPEG, SPHK1, SPIRE1, SPOCD1, SPOUT1, SPP1, SPRED2, SPRY2, SPSB1, SPTAN1, SRD5A3, SREBF2, SRF, SSC5D, SSR3, ST13, ST3GAL1, ST3GAL3, ST3GAL6, STAM, STAM2, STARD10, STAT1, STAT3, STIM1, STIMATE, STK17B, STK39, STK4, STN1, STOM, STPG1, STRIP2, STT3B, STX6, STX7, STXBP3, SUCLG2, SUPT3H, SUPT5H, SVBP, SVIL, SWAP70, SWI5, SWT1, SYNE3, SYT7, SYTL3, TAF13, TAF8, TARBP1, TBC1D16, TBC1D17, TBC1D22A, TBC1D5, TBC1D9, TBCC, TBXA2R, TCF20, TCFL5, TCP11L1, TEF, TFPI, TFPI2, TFPT, TGFB1I1, TGFBR1, TGFBR2, TGIF1, THBS3, THSD4, TIMP1, TIPE1, TJAP1, TM2D1, TM4SF19, TMBIM4, TMCC2, TMCC3, TMEFF1, TMEM106A, TMEM120A, TMEM154, TMEM167B, TMEM184B, TMEM200A, TMEM39A, TMEM41B, TMEM43, TMEM50A, TMEM51, TMEM63B, TMEM87B, TMTC4, TNC, TNFAIP3, TNFRSF10B, TNFRSF10D, TNFRSF21, TNFRSF25, TNFSF8, TNFSF9, TNIP1, TNIP3, TNRC6B, TNS1, TOM1, TOR1AIP2, TOR1B, TP53BP2, TPP1, TRAF5, TRAK1, TRAPPC6B, TRERF1, TRIB1, TRIB3, TRIM3, TRIM33, TRIM34, TRIM46, TRIM5, TRIM6, TRIM9, TRIML2, TRIP10, TRPM4, TRPV2, TRUB2, TSPAN31, TSPAN9, TSPO, TTBK2, TTC17, TTF1, TTL, TTPAL, TTYH2, TUBA4A, TUT7, TWF2, TWSG1, TYMP, TYSND1, UBALD2, UBE2F, UBE2Q2, UBL3, UBR2, UBXN4, UBXN7, ULBP1, ULBP2, USP20, USP53, UST, UXS1, VAMP2, VAMP4, VAT1, VAT1L, VEGFA, VEPH1, VEZT, VGF, VGLL4, VIM, WARS1, WDFY1, WDR26, WDSUB1, WEE1, WHRN, WNT5B, WWC1, XPO5, XPOT, XPR1, XRCC1, YES1, YIPF3, YIPF4, YPEL5, ZBTB37, ZC3H12A, ZC3H6, ZC3HAV1L, ZDHHC17, ZDHHC24, ZEB1, ZEB2, ZER1, ZFAND4, ZFP36, ZFP36L1, ZFYVE28, ZFYVE9, ZKSCAN1, ZKSCAN2, ZNF217, ZNF25, ZNF284, ZNF318, ZNF333, ZNF341, ZNF438, ZNF451, ZNF513, ZNF514, ZNF521, ZNF532, ZNF624, ZNFX1, ZSWIM4, ZSWIM7, ZSWIM8, ZXDC
